Paper: PMC4062466
Source: Rummagene, which extracts columns of genes from supplementary tables. Genes are given as human symbols even where the study used another organism, and not in the table's order.

Column: pone.0099724.s005.docx-0-Nearest_gene
Caption: for the first replication in an independent cohort of 646 cases and 345 controls (**Table S2**)  Summary of SNPs examined in the first replication. (DOCX)  Click here for additional data file
Genes (9): BTNL2, FASTKD5, GPC6, HLA-DQA2, HLA-DQB2, KLHL1, PPFIBP1, TMPRSS13, TNS3

Column: pone.0099724.s004.docx-0-Nearest_gene
Caption: SNPs which reached the significance level of 10−5 were found in the whole genome (**Table S1**)  List of 61 SNPs which reached the significance level of 10−5 at the first stage GWAS scan. (DOCX)  Click here for additional data file
Genes (15): BTNL2, CDK13, COL11A2, FASTKD5, GPC6, HLA-DQA2, HLA-DQB2, HLA-DQB3, KLHL1, MYO3B, PPFIBP1, SRGAP3, TMPRSS13, TNS3, ZFAT
